Paper: PMC4105126 (part 2 of 3)
Gene lists read by software from the paper's tables and supplementary files (Rummagene). Names were converted to human gene symbols, whatever the organism studied; row order is not kept.

Column: 1752-0509-8-81-S3.xls-Sheet2-Unnamed_3
Caption: Set 1 a total of 4619 edges are found with a significance level of **3**  Additional file 3: Table S3Gene network analysis for Set 2  Click here for file
Genes (732): AATF, ABCA1, ABCA3, ABCB1, ABCB8, ABCC2, ABCC4, ABL1, ACACA, ACAD10, ACADM, ACAP1, ACD, ACE, ACTG1, ADAM12, ADAM17, ADH1A, ADH1B, ADH1C, ADIPOQ, ADIPOR1, ADIPOR2, ADRB2, ADRB3, AGAP2, AHR, AKAP10, AKAP9, AKR1C1, AKR1C2, AKR1C3, AKT1, AKT2, ALDH1A1, ALDH1L1, ALDH2, ALDH3A1, ALDOA, ALOX12B, ALOX5AP, AMFR, AMPH, ANAPC2, ANTXR1, APC, APEX1, APOE, AR, ARFGEF2, ARHGAP25, ASL, ATF1, ATM, ATN1, ATP8B1, ATRX, AURKA, AURKAIP1, AURKB, AXIN1, BAG1, BARD1, BCAR3, BCAS1, BCAS2, BCAS3, BCAS4, BCCIP, BCL11A, BCL2, BGN, BID, BIN1, BIRC5, BLM, BRAF, BRCA1, BRCA2, BRMS1, BUB1, BUB1B, BUB3, C1QA, CACNA1F, CALCR, CAMK4, CASP10, CASP8, CATSPERB, CAV1, CBR1, CBR3, CBS, CCL1, CCN1, CCNB1, CCNB2, CCND1, CCND2, CCND3, CCNE1, CCNH, CCR5, CCR7, CD2, CD3D, CD3E, CD3G, CD4, CD44, CD9, CD93, CDC34, CDK1, CDK12, CDK2, CDK4, CDK5, CDK6, CDK7, CDK8, CDKN1A, CDKN1B, CDKN2A, CDKN2B, CDKN2C, CDKN2D, CDS1, CDT1, CENPE, CENPF, CFLAR, CFP, CHEK1, CHEK2, CHST3, CIC, CLCA2, CLCN3, CNNM4, CNTN6, CNTNAP1, COASY, COL11A1, COL18A1, COL19A1, COL1A1, COL7A1, COMT, COX11, CPLANE1, CREBBP, CROT, CRY2, CSH1, CSK, CSNK1D, CSNK1E, CSPP1, CSTF1, CTCF, CTIF, CTLA4, CTNNB1, CTSD, CTTN, CXCL12, CXCL8, CXCR4, CYB5R4, CYP11A1, CYP11B2, CYP17A1, CYP19A1, CYP1A1, CYP1A2, CYP1B1, CYP24A1, CYP2B6, CYP2C19, CYP2C8, CYP2D6, CYP2E1, CYP3A4, CYP3A5, CYP3A7, DAPK1, DBN1, DCC, DCN, DHFR, DHX9, DIP2C, DIRAS3, DMBT1, DMTF1, DNASE1, DNMT1, DNMT3B, DPAGT1, DPYD, E2F2, E2F5, EBAG9, ECHDC1, EFNB2, EGF, EGFR, EHF, EHMT1, EHMT2, EIF3E, EIF4E, EMG1, EP300, EPHX1, ERBB2, ERBB3, ERCC1, ERCC2, ERCC3, ERCC4, ERCC5, ESPL1, ESR1, ESR2, ESRRG, ETV6, EXO1, F2, F5, FANCA, FANCC, FANCE, FANCF, FANCG, FANCI, FANCL, FASLG, FASN, FBN1, FBXW7, FCER1A, FCGR2A, FCGR2B, FEN1, FGF3, FGF4, FGF8, FGFR1, FGFR2, FGFR4, FLNA, FLNB, FLNC, FN1, FOXA1, FOXP3, FZR1, GAB1, GADD45A, GAPDH, GATA3, GGA1, GGCX, GH1, GHR, GHRH, GHRHR, GHSR, GIPC1, GLG1, GLI1, GLO1, GLYAT, GMNN, GNAS, GNB3, GNRH1, GNRHR, GPC1, GPX1, GPX4, GRB7, GREB1, GREB1L, GREM1, GRIK1, GRIN2D, GSK3B, GSN, GSR, GSTA1, GSTM1, GSTM3, GSTM4, GSTM5, GSTO1, GSTP1, GSTT1, GSTZ1, GTF2A1, GTF2E1, GTF2F1, GZMB, H2AX, HDAC1, HDAC2, HDAC4, HDLBP, HFE, HGF, HIF1A, HLA-A, HLA-B, HLA-C, HLA-DPB1, HLA-DQA1, HLA-DQB1, HMMR, HMOX1, HNF1A, HOXA3, HOXB13, HP, HRAS, HSD11B1, HSD17B1, HSD17B12, HSD17B2, HSD17B7, HSP90AA1, HSP90AB1, HSPA5, HSPB1, HSPB2, HTR3B, HUS1, ICAM1, ICAM5, IFNG, IGF1, IGF1R, IGF2R, IGFALS, IGFBP1, IGFBP2, IGFBP3, IGFBP5, IGFBP7, IGHMBP2, IKZF3, IL10, IL12RB2, IL13, IL17RB, IL18, IL1A, IL1B, IL1RN, IL4, IL6, ING1, INHBE, INS, INSR, IRAK3, IRS1, IRS2, ITGA2, ITGA3, ITGA6, ITGB1BP1, ITGB2, ITGB3, ITGB4, ITGB5, IVNS1ABP, JUN, KAT2B, KDM5B, KDR, KEAP1, KIF14, KISS1, KIT, KITLG, KL, KLF11, KLK10, KLK2, KLKB1, KMT5A, KPNA5, KPNB1, KRAS, LAMA1, LASP1, LEP, LEPROT, LHCGR, LIG4, LMO4, LPL, LRBA, LRIG1, LRP1, LRRFIP1, LSP1, LTA, MAD2L1, MAGEC2, MAP2K4, MAP3K1, MAP3K8, MAPK13, MAPK8, MAPK9, MAPKBP1, MAT2A, MBD2, MBD3, MBD4, MC1R, MCC, MDM2, MDM4, MEF2C, MGMT, MKI67, MLH1, MLXIPL, MMP1, MMP11, MMP12, MMP13, MMP2, MMP3, MMP7, MMP9, MPG, MPO, MRE11, MRPL23, MRPL41, MRPS30, MSH2, MSH3, MSH6, MT2A, MTA1, MTHFD1, MTHFR, MTR, MTRR, MTUS1, MTUS2, MUC1, MUC5AC, MUC6, MUS81, MUTYH, MYC, MYH1, MYH7B, MYH9, NAA16, NBN, NCF2, NCF4, NCOA1, NCOA2, NCOA3, NCOA6, NCOR1, NCOR2, NEK2, NELL1, NELL2, NEU1, NF2, NFKB1, NFKBIA, NLRP2, NME1, NMI, NOD2, NOTCH1, NOTCH2, NOTCH4, NPAS2, NQO1, NQO2, NR1I2, NR3C1, NR4A2, NRAS, NRIP1, NRXN2, NTRK3, NUMA1, NUP133, NUP214, ODC1, OGG1, OTOF, PALB2, PARP1, PBOV1, PBRM1, PBX1, PCNA, PDZK1, PELP1, PEMT, PGAP3, PGC, PGR, PHB1, PIK3CA, PIK3CB, PIN1, PLAT, PLAU, PLD2, PLG, PLK1, PLPPR3, POLB, POLD1, POLQ, PON1, PON2, POR, POSTN, POT1, POU1F1, PPARA, PPARGC1A, PPM1D, PPP1CB, PPP1R13L, PPP2R1A, PPP2R1B, PPP2R2A, PPP2R5E, PRDM2, PRKACB, PRKACG, PRKAR1A, PRKAR1B, PRKAR2A, PRKAR2B, PRKCA, PRKDC, PRLR, PRMT1, PRP4K, PRPS1, PRRC2A, PSEN2, PTCH1, PTEN, PTGDS, PTGES, PTGIS, PTGS1, PTGS2, PTH, PTHLH, PTPN1, PTPRF, PTPRJ, PTPRN2, PTPRT, PXDN, RAD1, RAD17, RAD23B, RAD50, RAD51, RAD51C, RAD52, RASAL2, RASSF1, RB1, RB1CC1, RBBP8, RECK, RELA, REV1, REV3L, REXO2, RFX2, RGL1, RHOA, RIMS2, RIPK1, RNASEL, RNF146, RNF2, RPGRIP1, RPS6KA1, RRAS2, RRP1B, S100A1, S100A4, SEPHS2, SEPTIN4, SERPINB5, SERPINE1, SETDB1, SH3GLB1, SHBG, SHC1, SHMT1, SIK3, SIPA1, SKP2, SLC19A1, SLC25A23, SLC26A4, SLC38A1, SLC38A3, SLC38A6, SLC45A2, SLC4A7, SLC67A1, SLC6A2, SLC6A3, SMAD7, SMARCA2, SMARCA4, SMURF1, SMURF2, SMYD3, SNAI1, SNAI2, SNCG, SOD1, SORL1, SP110, SPOCK2, SPTAN1, SRC, SRD5A1, SRD5A2, SREBF1, SST, SSTR1, SSTR2, SSTR3, SSTR4, SSTR5, ST18, STARD3, STARD8, STAT1, STAT6, STEAP1, STIP1, STK11, STMN1, STS, SULT1A1, SULT1A2, SULT1E1, SZT2, TACC2, TAF1, TBP, TBX2, TBX4, TBXAS1, TECTA, TERF1, TERF2, TERF2IP, TEX14, TFAP2A, TFAP2B, TFAP2C, TFR2, TFRC, TG, TGFA, TGFB1, TGFB2, TGFBR1, TGFBR2, THOC5, THRA, TIMELESS, TIMP3, TLK2, TLR2, TNFRSF10B, TNFRSF10C, TNFRSF10D, TNFSF10, TNKS, TOP2A, TOX3, TP53, TP53I3, TPD52, TPD52L1, TPMT, TRIOBP, TUBB, TUBD1, TWIST1, TXN, TXN2, TXNRD2, TYMS, UBE2I, UCP2, UGT2B15, USP1, VDR, VEGFA, VTCN1, WEE1, XPC, XRCC4, XRCC5, XRCC6, YWHAQ, ZFP64, ZFYVE26

Column: 1752-0509-8-81-S3.xls-Sheet2-Unnamed_4
Caption: Set 1 a total of 4619 edges are found with a significance level of **3**  Additional file 3: Table S3Gene network analysis for Set 2  Click here for file
Genes (699): AATF, ABCA3, ABCB1, ABCB8, ABCC2, ABCC4, ABL1, ACADM, ACD, ACE, ADH1A, ADH1C, ADIPOQ, ADIPOR1, ADIPOR2, ADRB2, AHR, AKR1C2, AKR1C3, AKT1, ALDH1A1, ALDH1L1, ALDH2, ALDH3A1, ALOX12B, ALOX5AP, AMPH, ANAPC2, APEX1, ARFGEF2, ARHGAP25, ASL, ATF1, ATM, ATP8B1, AURKA, AURKAIP1, AURKB, AXIN1, BARD1, BCAR3, BCAS1, BCAS2, BCAS3, BCAS4, BCCIP, BID, BIRC5, BLM, BRAF, BRMS1, BUB1, BUB1B, C1QA, CACNA1F, CALCOCO1, CALCR, CAMK4, CASP8, CATSPERB, CAV1, CBR1, CBR3, CBS, CCL1, CCN6, CCNB1, CCNB2, CCND3, CCNE1, CCNH, CCR7, CD2, CD247, CD3D, CD3E, CD3G, CD44, CD9, CD93, CDC34, CDK12, CDK4, CDK5, CDK6, CDK7, CDK8, CDKN1A, CDKN1B, CDKN2B, CDKN2C, CDKN2D, CDT1, CENPE, CENPF, CFLAR, CFP, CHEK2, CIC, CLCN3, CNNM4, CNTN6, COASY, COL11A1, COL18A1, COL19A1, COL7A1, COMT, COX11, CPLANE1, CROT, CRY2, CSH1, CSK, CSNK1D, CSNK1E, CSTF1, CTLA4, CTNNB1, CTSD, CTTN, CXCL8, CXCR4, CYB5R4, CYP11A1, CYP11B2, CYP17A1, CYP19A1, CYP1A1, CYP1B1, CYP24A1, CYP2B6, CYP2C19, CYP2D6, CYP3A5, CYP3A7, DCC, DCN, DHFR, DIP2C, DIRAS3, DMBT1, DMTF1, DNASE1, DNMT1, DNMT3B, DPAGT1, DPF3, DPYD, E2F2, E2F5, ECHDC1, EFNB2, EGF, EGFR, EHF, EHMT1, EHMT2, EIF3E, EIF4E, EMG1, EP300, EPHX1, ERBB2, ERBB3, ERCC2, ERCC3, ERCC4, ERCC5, ESR1, ESRRG, ETV6, EXO1, F2, F5, FANCA, FANCC, FANCE, FANCF, FANCG, FANCI, FANCL, FASN, FBN1, FBXW7, FCER1A, FCGR2A, FCGR2B, FEN1, FGF3, FGF4, FGF8, FGFR1, FGFR2, FGFR4, FLNA, FLNB, FLNC, FN1, FOXP3, GAB1, GADD45A, GET1, GGA1, GGCX, GH1, GHR, GHRH, GHSR, GIPC1, GLG1, GLI1, GLO1, GLYAT, GMNN, GNAS, GNB3, GNRH1, GNRHR, GPC1, GPX1, GPX4, GRB7, GREB1, GREB1L, GREM1, GRIK1, GRIN2D, GSK3B, GSN, GSR, GSTA1, GSTM1, GSTM2, GSTM3, GSTM4, GSTM5, GSTO1, GSTP1, GSTT1, GSTZ1, GTF2A1, GTF2E1, GTF2F1, GZMB, H2AX, HDAC1, HDAC2, HDAC4, HDLBP, HIF1A, HLA-B, HLA-C, HLA-DPB1, HLA-DQA1, HLA-DQB1, HMMR, HMOX1, HOXA3, HOXB13, HP, HRAS, HSD11B1, HSD17B1, HSD17B12, HSD17B2, HSD17B7, HSP90AA1, HSP90AB1, HSPA5, HSPB1, HSPB2, HTR3B, HUS1, ICAM1, ICAM5, IFNG, IGF1, IGF1R, IGF2R, IGFALS, IGFBP1, IGFBP2, IGFBP3, IGFBP5, IGFBP7, IKZF3, IL10, IL12RB2, IL13, IL17RB, IL18, IL1A, IL1B, IL1RN, IL4, IL6, INHBE, INS, IRAK3, IRS1, IRS2, ITGA2, ITGA3, ITGA6, ITGAV, ITGB1BP1, ITGB2, ITGB4, ITGB5, IVNS1ABP, JUN, KAT2B, KDR, KEAP1, KIF14, KISS1, KIT, KITLG, KL, KLF11, KLK10, KLK2, KLKB1, KMT5A, KPNA5, KPNB1, KRAS, LAMA1, LASP1, LEP, LEPROT, LHCGR, LIG4, LMO4, LPL, LRBA, LRIG1, LRP1, LRRFIP1, LSP1, LTA, LUM, MAD2L1, MAGEC2, MAP2K4, MAP3K1, MAP3K8, MAPK13, MAPK8, MAPK9, MAPKBP1, MAT2A, MBD2, MBD3, MBD4, MC1R, MDM2, MDM4, MEF2C, MGMT, MKI67, MLH1, MLXIPL, MMP1, MMP11, MMP12, MMP13, MMP2, MMP3, MMP7, MMP9, MPG, MPO, MRE11, MRPL23, MRPL41, MRPS30, MSH2, MSH3, MSH6, MT2A, MTA1, MTHFD1, MTHFR, MTR, MTRR, MTUS1, MTUS2, MUC1, MUC5AC, MUC6, MUS81, MUTYH, MYC, MYH1, MYH7B, MYH9, NBN, NCF2, NCOA1, NCOA2, NCOA3, NCOA6, NCOR1, NCOR2, NEK2, NELL1, NELL2, NEU1, NEUROD2, NFKB1, NFKBIA, NLRP2, NME1, NMI, NOD2, NOTCH1, NOTCH2, NOTCH4, NPAS2, NQO1, NQO2, NR1I2, NR4A2, NRAS, NRIP1, NRXN2, NTRK3, NUMA1, NUP133, ODC1, OGG1, OTOF, PALB2, PARP1, PBOV1, PBRM1, PBX1, PCNA, PDCD11, PDZK1, PELP1, PEMT, PGAP3, PGC, PGR, PHB1, PIK3CA, PIK3CB, PIN1, PKMYT1, PLAT, PLAU, PLD2, PLG, PLK1, PLPPR3, POLB, POLD1, POLQ, PON1, PON2, POR, POSTN, POT1, POU1F1, PPARA, PPARG, PPARGC1A, PPM1D, PPP1R13L, PPP2R1A, PPP2R1B, PPP2R2A, PPP2R5E, PRDM2, PRKACB, PRKACG, PRKAR1A, PRKAR1B, PRKAR2A, PRKAR2B, PRKCA, PRKDC, PRLR, PRMT1, PRP4K, PRPS1, PRRC2A, PSEN2, PTCH1, PTEN, PTGDS, PTGES, PTGIS, PTGS1, PTGS2, PTH, PTHLH, PTPN1, PTPRF, PTPRN2, PTPRT, PTTG1, PXDN, RAD1, RAD50, RAD51, RAD51C, RAD52, RASAL2, RASSF1, RB1, RB1CC1, RBBP8, RECK, REV1, REV3L, REXO2, RFX2, RGL1, RHOA, RIMS2, RIPK1, RNASEL, RNF146, RNF2, RPS6KA1, RRAS2, RRP1B, S100A1, S100A4, SEPHS2, SEPTIN4, SERPINB5, SERPINE1, SETDB1, SH2B2, SH3GLB1, SHARPIN, SHBG, SHC1, SHMT1, SIK3, SIPA1, SKP2, SLC19A1, SLC25A23, SLC26A4, SLC38A1, SLC38A3, SLC38A6, SLC45A2, SLC4A7, SLC67A1, SLC6A2, SLC6A3, SLTM, SMAD7, SMARCA2, SMARCA4, SMURF1, SMURF2, SMYD3, SNAI1, SNAI2, SNCG, SOD1, SORL1, SP110, SPOCK2, SPTAN1, SRC, SRD5A1, SRD5A2, SREBF1, SST, SSTR1, SSTR2, SSTR3, SSTR4, SSTR5, ST18, STARD3, STARD8, STAT1, STAT6, STEAP1, STIP1, STK11, STMN1, STS, SULT1A1, SULT1A2, SULT1E1, SZT2, TACC2, TAF1, TBP, TBX2, TBX4, TBXAS1, TCAP, TECTA, TERF1, TERF2, TERF2IP, TERT, TEX14, TFAP2A, TFAP2B, TFAP2C, TFF1, TFR2, TFRC, TG, TGFA, TGFB2, TGFBR1, TGFBR2, THBS3, THOC5, THRA, TIMELESS, TIMP2, TIMP3, TLK2, TLN1, TLR2, TLR3, TLR4, TMEM123, TMPRSS6, TNF, TNFRSF10B, TNFRSF10C, TNFRSF10D, TNFRSF1A, TNFRSF1B, TNFSF10, TNKS, TNKS2, TNR, TOP2A, TOPBP1, TOX3, TP53, TP53BP1, TP53I3, TP73, TPD52, TPD52L1, TPMT, TRIM25, TRIOBP, TSG101, TTK, TUBA1A, TUBA4A, TUBD1, TWIST1, TXN, TXN2, TXNRD1, TXNRD2, TYMS, UBE2I, UCP2, UGT2B15, UGT2B4, UIMC1, UQCRFS1, USP1, VDR, VEGFA, VIM, VTCN1, WDR91, WEE1, WNT10B, WRN, XDH, XPC, XRCC1, XRCC2, XRCC3, XRCC4, XRCC5, XRCC6, YWHAH, YWHAQ, ZFP64, ZFYVE26, ZNF350, ZNF646, ZNF668, ZWILCH, ZWINT

Column: 1752-0509-8-81-S3.xls-Sheet3-Unnamed_3
Caption: Set 1 a total of 4619 edges are found with a significance level of **3**  Additional file 3: Table S3Gene network analysis for Set 2  Click here for file
Genes (657): AATF, ABCA1, ABCA3, ABCB8, ABCC2, ABCC4, ABL1, ACACA, ACAD10, ACADM, ACAP1, ACD, ACE, ACTG1, ADAM12, ADAM17, ADH1B, ADH1C, ADIPOQ, ADIPOR1, ADIPOR2, ADRB2, ADRB3, AGAP2, AHR, AKAP10, AKAP13, AKAP9, AKR1C1, AKR1C2, AKR1C3, AKT1, AKT2, ALDH1A1, ALDH1L1, ALDH2, ALDH3A1, ALDOA, ALOX12B, ALOX5AP, AMFR, AMPH, ANAPC2, ANTXR1, APC, APEX1, APOE, AR, ARFGEF2, ARHGAP25, ASL, ATF1, ATM, ATN1, ATP8B1, ATRX, AURKA, AURKAIP1, AURKB, AXIN1, BAG1, BARD1, BCAR3, BCAS1, BCAS2, BCAS3, BCAS4, BCCIP, BCL11A, BCL2, BGN, BID, BIN1, BIRC5, BRAF, BRCA1, BRCA2, BRMS1, BUB1, BUB1B, BUB3, C1QA, CALCOCO1, CALCR, CAMK4, CASP10, CASP8, CATSPERB, CAV1, CBR1, CBR3, CBS, CCL1, CCN1, CCNB1, CCNB2, CCND1, CCND2, CCND3, CCNE1, CCNH, CCR5, CCR7, CD2, CD247, CD3D, CD3E, CD3G, CD4, CD44, CD9, CD93, CDC34, CDK1, CDK12, CDK2, CDK4, CDK5, CDK6, CDK7, CDK8, CDKN1A, CDKN1B, CDKN2A, CDKN2C, CDKN2D, CDS1, CDT1, CENPE, CENPF, CFLAR, CFP, CHEK1, CHEK2, CHST3, CIC, CLCA2, CLCN3, CNNM4, CNTN6, CNTNAP1, COL11A1, COL18A1, COL19A1, COL1A1, COL7A1, COMT, COX11, CPLANE1, CREBBP, CROT, CRY2, CSH1, CSK, CSNK1D, CSNK1E, CSPP1, CSTF1, CTCF, CTIF, CTLA4, CTNNB1, CTSD, CTTN, CXCL12, CXCL8, CXCR4, CYB5R4, CYP11A1, CYP11B2, CYP17A1, CYP19A1, CYP1A1, CYP1A2, CYP1B1, CYP2B6, CYP2C8, CYP2E1, CYP3A4, CYP3A5, CYP3A7, DAPK1, DBN1, DCN, DHFR, DHX9, DIP2C, DIRAS3, DMBT1, DMTF1, DNASE1, DNMT1, DNMT3B, DPAGT1, DPYD, DRD2, E2F2, E2F5, EBAG9, ECHDC1, EFNB2, EGF, EGFR, EHF, EHMT1, EHMT2, EIF3E, EIF4E, EMG1, EP300, EPHX1, ERBB2, ERBB3, ERCC1, ERCC2, ERCC3, ERCC4, ERCC5, ESPL1, ESR1, ESR2, ESRRG, ETV6, EXO1, F2, F5, FANCA, FANCC, FANCE, FANCF, FANCG, FANCI, FANCL, FASLG, FASN, FBN1, FBXW7, FCGR2A, FCGR2B, FEN1, FGF3, FGF4, FGF8, FGFR1, FGFR2, FGFR4, FLNA, FLNB, FLNC, FN1, FOXA1, FOXP3, FZR1, GAB1, GADD45A, GAPDH, GATA3, GGA1, GGCX, GHR, GHRH, GHRHR, GHSR, GIPC1, GLG1, GLO1, GLYAT, GMNN, GNAS, GNRHR, GP1BA, GPC1, GPX1, GPX4, GRB7, GREB1, GREM1, GRIK1, GRIN2D, GSK3B, GSN, GSR, GSTA1, GSTM1, GSTM3, GSTM4, GSTM5, GSTO1, GSTP1, GSTZ1, GTF2A1, GTF2E1, GTF2F1, GZMB, H2AX, HDAC1, HDAC2, HDAC4, HDLBP, HFE, HGF, HIF1A, HLA-A, HLA-B, HLA-DPB1, HLA-DQA1, HLA-DQB1, HMMR, HMOX1, HNF1A, HOXB13, HP, HRAS, HSD11B1, HSD17B1, HSD17B12, HSD17B2, HSD17B7, HSP90AA1, HSP90AB1, HSPA5, HSPB1, HSPB2, HTR3B, HUS1, ICAM1, ICAM5, IFNG, IGF1, IGF1R, IGF2R, IGFALS, IGFBP1, IGFBP2, IGFBP3, IGFBP5, IGFBP7, IGHMBP2, IKZF3, IL10, IL12RB2, IL13, IL17RB, IL18, IL1A, IL1B, IL1RN, IL4, IL6, ING1, INS, INSR, IRAK3, IRS1, IRS2, ITGA2, ITGA3, ITGA6, ITGB1BP1, ITGB2, ITGB3, ITGB4, ITGB5, IVNS1ABP, JUN, KAT2B, KDM5B, KDR, KEAP1, KIF14, KISS1, KITLG, KL, KLK10, KLK2, KLKB1, KPNA5, KPNB1, KRAS, LAMA1, LASP1, LEPROT, LIG4, LMO4, LPL, LRBA, LRIG1, LRP1, LRRFIP1, LSP1, LTA, MAD2L1, MAGEC2, MAP2K4, MAP3K1, MAP3K8, MAPK13, MAPK8, MAPK9, MAPKBP1, MAT2A, MBD2, MBD3, MBD4, MDM2, MDM4, MEF2C, MKI67, MLH1, MLXIPL, MMP1, MMP11, MMP12, MMP13, MMP3, MMP7, MMP9, MPG, MPO, MRE11, MRPL23, MRPL41, MRPS30, MSH3, MSH6, MT2A, MTA1, MTHFD1, MTHFR, MTR, MTRR, MTUS1, MTUS2, MUC1, MUC5AC, MUC6, MUS81, MUTYH, MYC, MYH1, MYH9, NAA16, NBN, NCF2, NCOA1, NCOA2, NCOA3, NCOA6, NCOR1, NCOR2, NEK2, NF2, NFKB1, NFKBIA, NME1, NMI, NOTCH1, NOTCH2, NOTCH4, NPAS2, NQO1, NQO2, NR3C1, NR4A2, NRAS, NRIP1, NRXN2, NTRK3, NUMA1, NUP133, NUP214, ODC1, OGG1, PALB2, PBOV1, PBRM1, PBX1, PCNA, PDCD11, PDZK1, PELP1, PEMT, PGAP3, PGC, PGR, PHB1, PIK3CB, PIN1, PLAT, PLAU, PLG, PLPPR3, POLB, POLD1, POLQ, PON1, PON2, POR, POSTN, POT1, PPARA, PPARG, PPARGC1A, PPM1D, PPP1CB, PPP1R13L, PPP2R1A, PPP2R1B, PRDM2, PRKACB, PRKAR1A, PRKAR1B, PRKAR2A, PRKAR2B, PRKCA, PRKDC, PRLR, PRMT1, PRP4K, PRPS1, PRRC2A, PSEN2, PTEN, PTGDS, PTGES, PTGIS, PTGS1, PTGS2, PTH, PTHLH, PTPN1, PTPRF, PTPRJ, PTPRN2, PTPRT, PXDN, RAD1, RAD17, RAD23B, RAD50, RAD51, RAD51C, RAD52, RB1, RB1CC1, RBBP8, RECK, RELA, REV1, REV3L, REXO2, RGL1, RIMS2, RNF2, RPS6KA1, RRAS2, RRP1B, SEPTIN4, SERPINB5, SERPINE1, SETDB1, SH3GLB1, SHARPIN, SHBG, SHC1, SHMT1, SIK3, SIPA1, SKP2, SLC19A1, SLC26A4, SLC38A3, SLC45A2, SLC4A7, SLC6A2, SMAD7, SMARCA2, SMARCA4, SMURF1, SNAI2, SNCG, SOD1, SORL1, SP110, SPOCK2, SPTAN1, SRC, SRD5A1, SREBF1, SST, SSTR2, SSTR3, SSTR4, ST18, STAT1, STAT6, STEAP1, STIP1, STK11, STS, SULT1A1, SZT2, TACC2, TBX2, TBX4, TERF1, TERF2, TEX14, TFAP2A, TFAP2B, TFAP2C, TFF1, TFR2, TFRC, TGFA, TGFB1, TGFB2, TGFBR2, THOC5, THRA, TIMELESS, TIMP3, TLK2, TLR2, TNF, TNFRSF10B, TNFRSF10C, TNFRSF10D, TNFSF10, TNKS, TOP2A, TOX3, TP53, TPD52, TPD52L1, TPMT, TRIOBP, TUBB, TUBD1, TXN, TXN2, TXNRD2, TYMS, UBE2I, UCP2, UGT2B15, USP1, VDR, VEGFA, WEE1, XRCC4, XRCC5, XRCC6, YWHAQ, ZFP64, ZFYVE26, ZNF646

Column: 1752-0509-8-81-S3.xls-Sheet3-Unnamed_4
Caption: Set 1 a total of 4619 edges are found with a significance level of **3**  Additional file 3: Table S3Gene network analysis for Set 2  Click here for file
Genes (667): AATF, ABCA3, ABCC2, ABCC4, ACAD10, ACADM, ACD, ACE, ADH1C, ADIPOQ, ADIPOR1, ADIPOR2, ADRB2, AHR, AKR1C2, AKR1C3, AKT1, ALDH1A1, ALDH3A1, ALDOA, ALOX12B, ALOX5AP, AMFR, AMPH, ANAPC2, APEX1, APOE, AR, ARHGAP25, ASL, ATF1, ATP8B1, AURKAIP1, AURKB, BARD1, BCAR3, BCAS1, BCAS2, BCAS3, BCAS4, BCCIP, BCL2, BID, BIN1, BIRC5, BLM, BRAF, BRMS1, BUB1B, C1QA, CACNA1F, CALCOCO1, CASP8, CATSPERB, CBR1, CBR3, CBS, CCL1, CCN6, CCNB1, CCNB2, CCND3, CCNE1, CCNH, CCR5, CCR7, CD2, CD247, CD3D, CD3E, CD3G, CD9, CD93, CDC34, CDK12, CDK4, CDK5, CDK7, CDK8, CDKN1A, CDKN1B, CDKN2B, CDT1, CENPE, CFLAR, CFP, CHEK2, CIC, CLCN3, CNNM4, CNTN6, CNTNAP1, COASY, COL18A1, COL19A1, COL1A1, COL7A1, COX11, CPLANE1, CRY2, CSK, CSNK1D, CSTF1, CTIF, CTLA4, CTNNB1, CTSD, CTTN, CXCL12, CXCL8, CYB5R4, CYP11A1, CYP11B2, CYP17A1, CYP19A1, CYP1A1, CYP1B1, CYP24A1, CYP2C19, CYP2C8, CYP3A7, DCC, DCN, DHX9, DIRAS3, DMTF1, DNASE1, DNMT1, DNMT3B, DPAGT1, DPF3, DPYD, E2F2, E2F5, EBAG9, ECHDC1, EFNB2, EGF, EGFR, EHF, EHMT1, EIF3E, EIF4E, EMG1, EP300, EPHX1, ERBB2, ERBB3, ERCC2, ERCC4, ERCC5, ESR1, ESRRG, ETV6, FANCA, FANCE, FANCF, FANCG, FANCL, FASN, FBN1, FBXW7, FCER1A, FCGR2A, FCGR2B, FEN1, FGF3, FGF4, FGFR1, FGFR4, FLNA, FLNB, FN1, FOXA1, FZR1, GADD45A, GAPDH, GATA3, GET1, GGA1, GH1, GHR, GHRH, GHRHR, GHSR, GIPC1, GLG1, GLI1, GLO1, GLYAT, GMNN, GNAS, GNB3, GNRHR, GPX1, GPX4, GRB7, GREB1, GREB1L, GREM1, GRIK1, GRIN2D, GSK3B, GSR, GSTA1, GSTM2, GSTM3, GSTM5, GSTO1, GSTP1, GSTT1, GSTZ1, GTF2E1, GTF2F1, GZMB, H2AX, HDAC1, HDAC2, HDAC4, HFE, HGF, HIF1A, HLA-B, HLA-C, HLA-DPB1, HLA-DQA1, HMMR, HMOX1, HOXA3, HOXB13, HP, HRAS, HSD11B1, HSD17B1, HSD17B12, HSD17B2, HSD17B7, HSP90AA1, HSP90AB1, HSPA5, HSPB1, HSPB2, HTR3B, HUS1, ICAM1, ICAM5, IFNG, IGF1, IGF1R, IGF2R, IGFALS, IGFBP1, IGFBP2, IGFBP3, IGFBP5, IGFBP7, IGHMBP2, IL10, IL12RB2, IL13, IL17RB, IL18, IL1A, IL1B, IL1RN, IL6, ING1, INHBE, INS, INSR, IRS1, IRS2, ITGA2, ITGA3, ITGAV, ITGB1BP1, ITGB2, ITGB3, ITGB4, ITGB5, IVNS1ABP, JUN, KAT2B, KDM5B, KDR, KEAP1, KIF14, KISS1, KIT, KL, KLF11, KLK10, KLK2, KLKB1, KMT5A, KPNA5, KPNB1, KRAS, LAMA1, LASP1, LEP, LEPROT, LHCGR, LIG4, LMO4, LPL, LRBA, LRIG1, LRP1, LRRFIP1, LSP1, LTA, LUM, MAD2L1, MAGEC2, MAP2K4, MAP3K1, MAP3K8, MAPK13, MAPK8, MAPK9, MAPKBP1, MAT2A, MBD2, MBD3, MBD4, MC1R, MCC, MDM2, MDM4, MEF2C, MGMT, MKI67, MLH1, MLXIPL, MMP1, MMP11, MMP12, MMP13, MMP2, MMP3, MMP7, MMP9, MPG, MPO, MRE11, MRPL23, MRPL41, MSH2, MSH3, MSH6, MT2A, MTA1, MTHFD1, MTR, MTRR, MTUS1, MTUS2, MUC1, MUC5AC, MUC6, MUS81, MUTYH, MYC, MYH1, MYH7B, MYH9, NAA16, NBN, NCF2, NCF4, NCOA1, NCOA2, NCOA3, NCOA6, NCOR1, NCOR2, NEK2, NELL1, NELL2, NEU1, NEUROD2, NF2, NFKB1, NFKBIA, NLRP2, NME1, NMI, NOD2, NOTCH1, NOTCH2, NOTCH4, NPAS2, NQO1, NQO2, NR3C1, NR4A2, NRAS, NRIP1, NRXN2, NTRK3, NUMA1, NUP133, NUP214, ODC1, OTOF, PALB2, PARP1, PBOV1, PBX1, PCNA, PDZK1, PELP1, PEMT, PGAP3, PGC, PGR, PHB1, PIK3CA, PIK3CB, PIN1, PKMYT1, PLAT, PLAU, PLD2, PLG, PLK1, PLPPR3, POLB, POLD1, POLQ, PON1, PON2, POR, POSTN, POT1, POU1F1, PPARG, PPARGC1A, PPM1D, PPP1CB, PPP1R13L, PPP2R1A, PPP2R1B, PPP2R2A, PPP2R5E, PRDM2, PRKACB, PRKACG, PRKAR1A, PRKAR2A, PRKAR2B, PRKCA, PRKDC, PRLR, PRMT1, PRPS1, PRRC2A, PSEN2, PTCH1, PTEN, PTGDS, PTGES, PTGIS, PTGS1, PTGS2, PTH, PTHLH, PTPN1, PTPRF, PTPRN2, PTPRT, PTTG1, PXDN, RAD1, RAD17, RAD23B, RAD50, RAD51C, RAD52, RASAL2, RASSF1, RB1, RB1CC1, RBBP8, RECK, RELA, REV1, REV3L, REXO2, RFX2, RGL1, RHOA, RIMS2, RIPK1, RNASEL, RNF146, RNF2, RPGRIP1, RPS6KA1, RRAS2, RRP1B, S100A1, S100A4, SEPHS2, SERPINB5, SERPINE1, SETDB1, SH2B2, SH3GLB1, SHARPIN, SHBG, SHC1, SHMT1, SIK3, SIPA1, SKP2, SLC19A1, SLC25A23, SLC26A4, SLC38A1, SLC38A3, SLC38A6, SLC45A2, SLC4A7, SLC67A1, SLC6A2, SLC6A3, SLTM, SMAD7, SMARCA4, SMURF1, SMURF2, SMYD3, SNAI1, SNAI2, SNCG, SOD1, SORL1, SP110, SPOCK2, SPTAN1, SRC, SRD5A1, SRD5A2, SREBF1, SST, SSTR1, SSTR2, SSTR3, SSTR4, SSTR5, ST18, STARD3, STARD8, STAT1, STAT6, STEAP1, STIP1, STK11, STMN1, STS, SULT1A2, SULT1E1, SZT2, TACC2, TAF1, TBP, TBX4, TBXAS1, TCAP, TECTA, TERF1, TERF2, TERF2IP, TERT, TEX14, TFAP2A, TFAP2B, TFAP2C, TFF1, TFR2, TFRC, TG, TGFA, TGFB1, TGFB2, TGFBR1, TGFBR2, THBS3, THOC5, THRA, TIMELESS, TIMP2, TIMP3, TLK2, TLN1, TLR2, TLR3, TLR4, TMEM123, TMPRSS6, TNF, TNFRSF10B, TNFRSF10C, TNFRSF1A, TNFRSF1B, TNFSF10, TNKS, TNKS2, TNR, TOP2A, TOPBP1, TOX3, TP53, TP53BP1, TP53I3, TP73, TPD52, TPD52L1, TPMT, TRIM25, TRIOBP, TSG101, TTK, TUBA1A, TUBA4A, TUBB, TUBD1, TWIST1, TXN, TXN2, TXNRD1, TXNRD2, TYMS, UBE2I, UCP2, UGT2B15, UGT2B4, UIMC1, UQCRFS1, USP1, VDR, VEGFA, VIM, VTCN1, WDR91, WEE1, WNT10B, WRN, XDH, XPC, XRCC1, XRCC2, XRCC3, XRCC4, XRCC5, XRCC6, YWHAH, YWHAQ, ZFP64, ZFYVE26, ZNF350, ZNF646, ZNF668, ZWILCH, ZWINT

Column: 1752-0509-8-81-S3.xls-Sheet4-Unnamed_3
Caption: Set 1 a total of 4619 edges are found with a significance level of **3**  Additional file 3: Table S3Gene network analysis for Set 2  Click here for file
Genes (742): AATF, ABCA1, ABCA3, ABCB1, ABCB8, ABCC2, ABCC4, ABL1, ACACA, ACAD10, ACADM, ACAP1, ACD, ACE, ACTG1, ADAM12, ADAM17, ADH1A, ADH1B, ADH1C, ADIPOQ, ADIPOR1, ADIPOR2, ADRB2, ADRB3, AGAP2, AHR, AKAP10, AKAP13, AKAP9, AKR1C1, AKR1C2, AKR1C3, AKT1, AKT2, ALDH1A1, ALDH1L1, ALDH2, ALDH3A1, ALDOA, ALOX12B, ALOX5AP, AMFR, AMPH, ANAPC2, ANTXR1, APC, APEX1, APOE, AR, ARFGEF2, ARHGAP25, ASL, ATF1, ATM, ATN1, ATP8B1, ATRX, AURKA, AURKAIP1, AURKB, AXIN1, BAG1, BARD1, BCAR3, BCAS1, BCAS2, BCAS3, BCAS4, BCCIP, BCL11A, BCL2, BGN, BID, BIN1, BIRC5, BLM, BRAF, BRCA1, BRCA2, BRMS1, BUB1, BUB1B, BUB3, C1QA, CACNA1F, CALCOCO1, CALCR, CAMK4, CASP10, CASP8, CATSPERB, CAV1, CBR1, CBR3, CBS, CCL1, CCN1, CCN6, CCNB1, CCNB2, CCND1, CCND2, CCND3, CCNE1, CCNH, CCR5, CCR7, CD2, CD247, CD3D, CD3E, CD3G, CD4, CD44, CD9, CD93, CDC34, CDK1, CDK12, CDK2, CDK4, CDK5, CDK6, CDK7, CDK8, CDKN1A, CDKN1B, CDKN2A, CDKN2B, CDKN2C, CDKN2D, CDS1, CDT1, CENPE, CENPF, CFLAR, CFP, CHEK1, CHEK2, CHST3, CIC, CLCA2, CLCN3, CNNM4, CNTN6, CNTNAP1, COASY, COL11A1, COL18A1, COL19A1, COL1A1, COL7A1, COMT, COX11, CPLANE1, CREBBP, CROT, CRY2, CSH1, CSK, CSNK1D, CSNK1E, CSPP1, CSTF1, CTCF, CTIF, CTLA4, CTNNB1, CTSD, CTTN, CXCL12, CXCL8, CXCR4, CYB5R4, CYP11A1, CYP11B2, CYP17A1, CYP19A1, CYP1A1, CYP1A2, CYP1B1, CYP24A1, CYP2B6, CYP2C19, CYP2C8, CYP2D6, CYP2E1, CYP3A4, CYP3A5, CYP3A7, DAPK1, DBN1, DCC, DCN, DHFR, DHX9, DIP2C, DIRAS3, DMBT1, DMTF1, DNASE1, DNMT1, DNMT3B, DPAGT1, DPYD, DRD2, E2F2, E2F5, EBAG9, ECHDC1, EFNB2, EGF, EGFR, EHF, EHMT1, EHMT2, EIF3E, EIF4E, EMG1, EP300, EPHX1, ERBB2, ERBB3, ERCC1, ERCC2, ERCC3, ERCC4, ERCC5, ERCC6, ESPL1, ESR1, ESR2, ESRRG, ETV6, EXO1, F2, F5, FANCA, FANCC, FANCE, FANCF, FANCG, FANCI, FANCL, FASLG, FASN, FBN1, FBXW7, FCER1A, FCGR2A, FCGR2B, FEN1, FGF3, FGF4, FGF8, FGFR1, FGFR2, FGFR4, FLNA, FLNB, FLNC, FN1, FOXA1, FOXP3, FZR1, GAB1, GADD45A, GAPDH, GATA3, GET1, GGA1, GGCX, GH1, GHR, GHRH, GHRHR, GHSR, GIPC1, GLG1, GLI1, GLO1, GLYAT, GMNN, GNAS, GNB3, GNRH1, GNRHR, GP1BA, GPC1, GPX1, GPX4, GRB7, GREB1, GREB1L, GREM1, GRIK1, GRIN2D, GSK3B, GSN, GSR, GSTM1, GSTM2, GSTM3, GSTM4, GSTM5, GSTO1, GSTP1, GSTT1, GSTZ1, GTF2A1, GTF2E1, GTF2F1, GZMB, H2AX, HDAC1, HDAC2, HDAC4, HDLBP, HFE, HGF, HIF1A, HLA-A, HLA-B, HLA-C, HLA-DPB1, HLA-DQA1, HLA-DQB1, HMMR, HMOX1, HNF1A, HOXA3, HOXB13, HP, HRAS, HSD11B1, HSD17B1, HSD17B12, HSD17B2, HSD17B7, HSP90AA1, HSP90AB1, HSPA5, HSPB1, HSPB2, HTR3B, HUS1, ICAM1, ICAM5, IFNG, IGF1, IGF1R, IGF2R, IGFALS, IGFBP1, IGFBP2, IGFBP3, IGFBP5, IGFBP7, IKZF3, IL10, IL12RB2, IL13, IL17RB, IL18, IL1A, IL1B, IL1RN, IL4, IL6, ING1, INHBE, INS, INSR, IRAK3, IRS1, IRS2, ITGA2, ITGA3, ITGA6, ITGAV, ITGB1BP1, ITGB2, ITGB3, ITGB4, ITGB5, IVNS1ABP, JUN, KAT2B, KDM5B, KDR, KEAP1, KIF14, KISS1, KIT, KITLG, KL, KLF11, KLK10, KLK2, KLKB1, KMT5A, KPNA5, KPNB1, KRAS, LAMA1, LASP1, LEP, LEPROT, LHCGR, LIG4, LMO4, LPL, LRBA, LRIG1, LRP1, LRRFIP1, LSP1, LTA, LUM, MAD2L1, MAGEC2, MAP2K4, MAP3K1, MAP3K8, MAPK13, MAPK8, MAPK9, MAPKBP1, MAT2A, MBD2, MBD3, MBD4, MC1R, MDM2, MDM4, MEF2C, MGMT, MKI67, MLH1, MLXIPL, MMP1, MMP11, MMP12, MMP13, MMP3, MMP7, MMP9, MPG, MPO, MRE11, MRPL23, MRPL41, MRPS30, MSH2, MSH3, MSH6, MT2A, MTA1, MTHFD1, MTHFR, MTR, MTRR, MTUS1, MTUS2, MUC1, MUC5AC, MUC6, MUS81, MUTYH, MYC, MYH1, MYH7B, MYH9, NAA16, NBN, NCF2, NCF4, NCOA1, NCOA2, NCOA3, NCOA6, NCOR1, NCOR2, NEK2, NELL1, NELL2, NEU1, NF2, NFKB1, NFKBIA, NLRP2, NME1, NMI, NOD2, NOTCH1, NOTCH2, NOTCH4, NPAS2, NQO1, NQO2, NR1I2, NR3C1, NR4A2, NRIP1, NRXN2, NTRK3, NUMA1, NUP133, NUP214, ODC1, OGG1, OTOF, PALB2, PARP1, PBOV1, PBRM1, PBX1, PCNA, PDCD11, PDZK1, PELP1, PEMT, PGAP3, PGC, PGR, PHB1, PIK3CA, PIK3CB, PLAT, PLAU, PLD2, PLG, PLK1, PLPPR3, POLB, POLD1, POLQ, PON1, PON2, POSTN, POT1, POU1F1, PPARA, PPARG, PPARGC1A, PPM1D, PPP1CB, PPP1R13L, PPP2R1A, PPP2R1B, PPP2R2A, PPP2R5E, PRDM2, PRKACB, PRKACG, PRKAR1A, PRKAR1B, PRKAR2A, PRKAR2B, PRKCA, PRKDC, PRLR, PRMT1, PRP4K, PRPS1, PRRC2A, PSEN2, PTCH1, PTEN, PTGDS, PTGES, PTGIS, PTGS1, PTGS2, PTH, PTHLH, PTPN1, PTPRF, PTPRJ, PTPRN2, PTPRT, PXDN, RAD1, RAD17, RAD23B, RAD50, RAD51, RAD51C, RAD52, RARB, RASAL2, RASSF1, RB1, RB1CC1, RBBP8, RECK, RELA, REV3L, REXO2, RFX2, RGL1, RIMS2, RIPK1, RNASEL, RNF146, RNF2, RPS6KA1, RRAS2, RRP1B, S100A1, S100A4, SEPHS2, SEPTIN4, SERPINB5, SERPINE1, SETDB1, SH2B2, SH3GLB1, SHARPIN, SHBG, SHC1, SHMT1, SIK3, SIPA1, SKP2, SLC19A1, SLC25A23, SLC26A4, SLC38A1, SLC38A3, SLC45A2, SLC4A7, SLC67A1, SLC6A2, SLC6A3, SMAD7, SMARCA2, SMARCA4, SMURF1, SMURF2, SMYD3, SNAI1, SNAI2, SNCG, SOD1, SORL1, SP110, SPOCK2, SPTAN1, SRC, SRD5A1, SRD5A2, SST, SSTR1, SSTR2, SSTR3, SSTR5, ST18, STARD3, STARD8, STAT1, STAT6, STEAP1, STIP1, STK11, STMN1, STS, SULT1A1, SULT1E1, SZT2, TACC2, TAF1, TBP, TBX2, TBX4, TBXAS1, TCAP, TERF1, TERF2, TERF2IP, TERT, TFAP2A, TFAP2B, TFAP2C, TFF1, TFR2, TFRC, TG, TGFA, TGFB1, TGFB2, TGFBR1, THBS3, THOC5, THRA, TIMELESS, TIMP3, TLK2, TLN1, TLR2, TLR3, TNFRSF10B, TNFRSF10C, TNFRSF10D, TNFSF10, TNKS, TOP2A, TOX3, TP53, TP73, TPD52, TPD52L1, TPMT, TRIM25, TRIOBP, TSG101, TTK, TUBA4A, TUBB, TUBD1, TWIST1, TXN, TXN2, TXNRD2, TYMS, UBE2I, UCP2, UGT2B15, UQCRFS1, USP1, VDR, VEGFA, VTCN1, WEE1, WNT10B, XRCC4, XRCC5, XRCC6, YWHAQ, ZFP64, ZFYVE26
